Paper: PMC8792893
Source: Rummagene, which extracts columns of genes from supplementary tables. Genes are given as human symbols even where the study used another organism, and not in the table's order.

Column: Table_1.XLSX-Sheet1-TABLE_S1_Primers_used_for_Reverse-Transcription_Quantitative_PCR_RT-qPCR
Caption: PCR System (Thermo Fisher Scientific, Waltham, MA, USA). The primers used are listed in **Supplementary Table 1**  Primers used for Reverse-Transcription Quantitative PCR (RT-qPCR)  Click here for additional data file
Genes (10): DDIT3, DEFB1, EGR2, FOSB, GAPDH, GPX2, HDAC9, IL1A, IL6, SOD1

Column: Table_6.XLS-表达差异详情表-Unnamed_1
Caption: 1. The DEGs identified, along with their fold changes and annotations, are presented in **Supplementary Table 6**  Annotation of differentially expressed genes (DEGs) between the control (Con) and deoxyshikonin-treated (Deo) groups  Click here for additional data file
Genes (2352): A3GALT2, A4GALT, AACS, ABCA1, ABCB10, ABCB6, ABCC2, ABCD1, ABCG2, ABHD1, ABHD10, ABHD11, ABHD17B, ABHD2, ABHD3, ABHD4, ABL2, ABLIM1, ABR, ABRAXAS2, ABTB2, ABTB3, ACAA2, ACAD9, ACAP1, ACAP2, ACBD4, ACER2, ACKR5, ACOX3, ACSS2, ACSS3, ACTL10, ACTR8, ACVR1B, ADAM17, ADAMTS1, ADAMTS17, ADAMTS3, ADAMTS9, ADAMTSL4, ADAMTSL5, ADAT2, ADCY6, ADCYAP1R1, ADD3, ADGRE5, ADGRF4, ADGRF5, ADGRG7, ADISSP, ADM, ADORA2A, ADPRH, ADRA1D, ADRB2, ADRM1, AFDN, AFF1, AFMID, AGAP3, AGBL2, AGFG2, AGPAT2, AGTPBP1, AHSA1, AJUBA, AK3, AKAP1, AKAP6, AKAP7, AKIRIN2, AKR1C2, ALAS1, ALDH16A1, ALDH18A1, ALDH1A1, ALDH3B2, ALDOC, ALOX15B, ALS2, ALS2CL, AMER1, AMN, AMN1, AMPD1, AMT, ANAPC4, ANGEL1, ANGPTL4, ANGPTL7, ANKH, ANKLE1, ANKRD1, ANKRD12, ANKRD13B, ANKRD29, ANKRD35, ANKRD46, ANKS4B, ANLN, ANO1, ANO9, ANPEP, ANTXR2, AP1G1, AP1S3, AP5B1, APBA1, APBB2, APCDD1, API5, APOA4, APOBEC1, APOLD1, APRT, ARB2A, ARC, ARF4, ARG1, ARHGAP23, ARHGAP39, ARHGDIB, ARHGEF3, ARHGEF37, ARHGEF39, ARHGEF4, ARHGEF6, ARID3B, ARID4B, ARID5A, ARID5B, ARK2N, ARL4C, ARL4D, ARL5B, ARL8A, ARMC12, ARMC5, ARMC6, ARMH4, ARRDC1, ARRDC3, ARRDC4, ASB11, ASB14, ASB5, ASB6, ASF1B, ASNS, ASPM, ATF3, ATG14, ATG2A, ATIC, ATMIN, ATOSA, ATOSB, ATP1B2, ATP2A2, ATP2B2, ATP6V0A1, ATP6V0D2, ATP6V1C2, ATP6V1E1, ATXN7, AURKB, AXDND1, AXIN2, B3GALT1, B3GNT3, B3GNT4, B3GNT7, B4GALNT1, B4GALNT4, B4GALT2, B4GALT6, BACE1, BACH1, BAG3, BAHD1, BAMBI, BARD1, BATF2, BBS2, BBS7, BCAR3, BCAS1, BCAS4, BCKDK, BCL2L1, BCL2L14, BCL6B, BEST2, BEX4, BHLHE41, BICC1, BICD1, BIRC5, BLM, BLMH, BLTP3B, BLVRB, BLZF1, BMP3, BNIP1, BNIPL, BORA, BRAP, BRD2, BRD8, BRF2, BRI3BP, BRINP2, BSPRY, BTBD19, C11orf65, C11orf71, C15orf61, C19orf12, C19orf38, C1orf210, C1orf35, C1orf56, C21orf91, C3, C3orf38, C4BPB, C4orf46, C6orf62, C8orf82, C8orf88, C8orf89, C9orf72, CA2, CABLES1, CABYR, CACNA1G, CACYBP, CAD, CALCOCO1, CALCRL, CALD1, CALM3, CAMK2D, CAMK4, CAMKK1, CAMKK2, CAPN1, CAPN5, CAPN8, CARF, CARNMT1, CASP1, CASP8, CASS4, CAV1, CAV2, CAVIN2, CAVIN3, CBFA2T2, CBFB, CBLB, CBLL1, CBR3, CBR4, CBX2, CC2D2A, CCDC117, CCDC138, CCDC149, CCDC181, CCDC186, CCDC198, CCDC40, CCDC69, CCDC71L, CCDC88C, CCDC89, CCDC9, CCDC9B, CCIN, CCL27, CCL4, CCN2, CCNB1, CCNB2, CCND1, CCND2, CCNE2, CCNG2, CCNK, CCNT1, CCP110, CCR7, CCSER2, CCT2, CD101, CD14, CD247, CD27, CD274, CD40LG, CD68, CD70, CD96, CDA, CDC14A, CDC20, CDC25B, CDC37L1, CDC40, CDC45, CDC6, CDC7, CDCA2, CDCA3, CDCA4, CDCA5, CDCA7, CDCA7L, CDCA8, CDH11, CDH5, CDH6, CDHR1, CDK1, CDK4, CDKL3, CDKN1C, CDS1, CDS2, CEBPA, CEBPD, CELSR1, CELSR2, CEMIP2, CENPA, CENPE, CENPF, CENPT, CEP104, CEP192, CEP250, CEP55, CEP72, CEP76, CEP83, CEP85L, CEP97, CERKL, CERS6, CES5A, CFAP100, CFAP20DC, CFAP210, CFAP251, CFAP263, CFAP299, CFAP45, CFAP52, CFAP58, CFAP70, CFAP73, CFTR, CGAS, CGRRF1, CHAC1, CHAF1A, CHAF1B, CHGB, CHLSN, CHMP2B, CHMP5, CHORDC1, CHP1, CHPF2, CHRM4, CHRNA3, CHRNA4, CHRNA6, CHST11, CHST4, CHST7, CHST8, CHTF18, CIBAR1, CIDEC, CILP, CIT, CITED2, CKAP2, CKAP2L, CKAP4, CLCN1, CLDN1, CLDN23, CLDN4, CLDN6, CLDN9, CLEC11A, CLIC2, CLK1, CLMN, CLSPN, CLSTN3, CLU, CMBL, CNNM1, CNNM4, CNST, COL3A1, COL6A2, COLGALT1, COMMD3, COQ10B, COQ5, COQ8A, CORO6, COX19, COX20, COXFA4L3, CPA4, CPEB1, CPEB4, CPED1, CPM, CPO, CPOX, CPT1A, CPXM1, CREBRF, CREG1, CREM, CRHBP, CRIM1, CRISPLD2, CROCC, CRPPA, CRTC2, CRY2, CRYAB, CRYM, CRYZL1, CSF2, CSF2RB, CSF3, CSRNP1, CSRP2, CSTPP1, CTBP1, CTDSP1, CTDSPL, CTH, CTNNBL1, CTNS, CTPS1, CTSO, CTTNBP2NL, CTXN1, CUEDC1, CUL7, CXCL2, CXCL8, CXCR4, CXXC5, CXorf38, CYB561A3, CYB5R4, CYC1, CYP24A1, CYP26B1, CYP4F22, CYP4F3, CYP4F8, CYP7A1, CYSRT1, CYTIP, DAB2IP, DACT1, DAPK1, DAPK2, DCDC2, DCHS1, DCLK2, DCP1A, DCTD, DCTPP1, DCUN1D3, DDA1, DDAH1, DDAH2, DDIT3, DDX11, DDX24, DEDD2, DEFB1, DEK, DENND2C, DENND2D, DEPDC1, DEPDC7, DEPTOR, DERA, DESI1, DGKZ, DHDH, DHRS13, DHRS3, DHRS9, DHTKD1, DIAPH3, DIP2A, DIPK1A, DIPK1B, DIRAS2, DIRAS3, DIS3L, DISP1, DKC1, DLGAP2, DLK2, DLL1, DLL4, DLX2, DLX3, DMTN, DNAAF10, DNAH17, DNAH6, DNAH7, DNAI2, DNAJA2, DNAJA4, DNAJB1, DNAJB2, DNAJB4, DNAJB6, DNAJB9, DNAJC2, DND1, DNMBP, DNMT1, DNPH1, DOCK4, DOK5, DOK7, DOLPP1, DPP10, DPP3, DPRX, DPYS, DQX1, DRAM1, DRC1, DRC2, DRD1, DST, DTD2, DTL, DTWD1, DTX4, DTYMK, DUSP1, DUSP10, DUSP11, DUSP14, DUSP2, DUSP5, DUSP8, DYNC1I1, DYNC2I1, DYNC2LI1, DYRK2, DYRK3, DYSF, DZIP3, E2F1, E2F2, E2F5, E2F6, E2F7, E2F8, EAF1, EARS2, EBF2, ECD, ECH1, ECPAS, ECT2, EDAR, EDN1, EEIG2, EEPD1, EFCAB12, EFCAB8, EFHC1, EFNA4, EFS, EGR2, EGR3, EHD2, EHHADH, EHMT2, EI24, EIF2AK4, ELAC2, ELAPOR1, ELFN1, ELL2, ELOVL6, EMC9, EMILIN2, EMP2, EMSY, ENC1, ENDOG, ENDOU, ENHO, ENKD1, ENO2, ENO4, ENOSF1, ENPP1, ENTPD5, ENTPD7, ENTREP3, EOGT, EPAS1, EPB41, EPB41L3, EPCIP, EPDR1, EPG5, EPHB1, EPHB3, EPHB4, EPHX1, EPM2AIP1, EPN3, EPS8, ERAP2, ERBB2, EREG, ERMAP, ERMP1, ERO1B, ESPL1, ESRP2, ESRRA, ETV3, EVPL, EXO1, EXO5, EXOC6, EXOC8, EXOSC1, EXOSC5, EYA1, F2, F2RL1, FA2H, FAAH, FAAP24, FABP7, FADS1, FADS2, FADS3, FAIM, FAM110C, FAM111A, FAM124B, FAM13A, FAM171A1, FAM171A2, FAM171B, FAM186B, FAM20B, FAM20C, FAM217B, FAM219A, FAM219B, FAM221A, FAM222A, FAM222B, FAM43A, FAM53A, FAM53C, FAM81A, FAN1, FANCA, FANCD2, FANCL, FANK1, FAR2, FASN, FASTKD2, FASTKD5, FAT1, FAXC, FBF1, FBP1, FBRS, FBXL14, FBXL19, FBXL20, FBXL6, FBXO24, FBXO30, FBXO32, FBXO33, FBXO41, FBXO48, FBXO5, FBXO8, FBXW4, FCHSD1, FCN2, FERMT3, FEZF1, FGD3, FGF1, FGF12, FGF18, FGF19, FGFR1OP2, FGFR3, FGGY, FHAD1, FHL2, FIBIN, FICD, FIGNL1, FJX1, FKBP4, FLNC, FLOT1, FLRT3, FLT1, FLT3, FMO4, FNBP4, FNDC3B, FNDC7, FNIP1, FOSB, FOSL1, FOXA2, FOXJ1, FOXM1, FOXP2, FOXP3, FOXRED2, FPGS, FRAT2, FRK, FRMD4A, FRMPD1, FRS2, FRY, FSBP, FSIP1, FST, FTL, FUOM, FUT8, FXN, FXR1, FXR2, FYB2, FZD7, G6PD, GABARAPL1, GADD45B, GADD45G, GAL, GALNT18, GALNT6, GALP, GAN, GAR1, GAREM2, GARIN1B, GARIN4, GARNL3, GAS2, GASK1B, GATM, GBE1, GBF1, GCLC, GCLM, GCNT3, GCNT4, GDAP2, GDF15, GDPD2, GEN1, GET1, GFI1, GFOD1, GFPT2, GGN, GGPS1, GINS1, GINS2, GIPC2, GIPR, GKAP1, GLDN, GLS2, GMPR2, GNA15, GNAT1, GNAZ, GNE, GNG10, GNL3, GNPDA2, GOLGA5, GP5, GPATCH1, GPATCH2, GPATCH2L, GPCPD1, GPR137B, GPR157, GPR158, GPR19, GPR3, GPR37, GPR45, GPR50, GPR68, GPR75, GPRC5A, GPSM3, GPX2, GPX3, GRAMD1B, GRAMD1C, GRHL2, GRHPR, GRIA2, GRIA4, GRIN2A, GRIN3A, GRIP2, GRK4, GSC2, GSDMA, GSR, GSTA1, GSTO1, GTF3A, GTSE1, GUCY1A1, GULP1, GYG2, H1-0, H1-3, H2AC12, H2AC6, H2BC21, H2BC7, H4C8, H6PD, HAP1, HARS1, HAUS1, HAUS8, HAX1, HBP1, HDAC9, HDC, HDDC3, HDGF, HDHD5, HECTD2, HECTD3, HELB, HELLS, HERPUD1, HES2, HES6, HEXIM1, HEY1, HFM1, HGH1, HHLA2, HIBADH, HINT3, HJURP, HK3, HLCS, HMGB2, HMGN4, HMMR, HMOX1, HNMT, HNRNPR, HOXA13, HOXB13, HOXB8, HOXB9, HOXD4, HPCAL4, HPS3, HPS6, HR, HRH1, HRH4, HS3ST1, HS3ST3B1, HS6ST1, HSD17B10, HSF2, HSP90AA1, HSP90AB1, HSPA12A, HSPA13, HSPA1L, HSPA5, HSPA6, HSPA8, HSPB6, HSPB8, HSPBAP1, HSPD1, HSPH1, HTATIP2, HTATSF1, HTR1B, HTR4, HTR7, HTRA3, HYAL4, HYKK, ICAM2, ID1, ID3, IDNK, IER3, IER5, IFIH1, IFIT1, IFIT2, IFNE, IFT140, IFT20, IFT81, IGFALS, IGFBP5, IGSF3, IGSF9, IGSF9B, IK, IKBIP, IKZF2, IL10RA, IL11, IL17D, IL1A, IL1RAP, IL22RA1, IL33R, IL5, IL6, IL6R, ILDR1, ILDR2, IMPDH1, ING4, INHBA, INKA2, INSRR, IP6K1, IPPK, IQCB1, IQCE, IQGAP2, IQGAP3, IRAK2, IRAK3, IRF4, IRGQ, IRX3, ISG15, ISG20, ISL1, ISL2, ISM1, ISOC2, ITGA3, ITGB5, ITPKC, ITPR2, JADE1, JADE2, JAG2, JAK2, JAKMIP3, JAML, JDP2, JMJD6, JPT1, JPT2, KANSL1L, KAZALD1, KAZN, KBTBD11, KCMF1, KCNAB2, KCNB2, KCNC3, KCNC4, KCND2, KCNF1, KCNG3, KCNH3, KCNH7, KCNIP3, KCNIP4, KCNJ16, KCNJ2, KCNN4, KCNRG, KCTD15, KCTD17, KCTD5, KCTD6, KCTD9, KDM1B, KDM2A, KDM4B, KDM5A, KEAP1, KIAA0319, KIAA1191, KIAA1549L, KIF11, KIF12, KIF14, KIF15, KIF18B, KIF1B, KIF20A, KIF21A, KIF23, KIF26B, KIF27, KIF2C, KIF3C, KIF4A, KIFC1, KIRREL2, KLC4, KLF10, KLF13, KLF16, KLF4, KLF8, KLF9, KLHDC9, KLHL21, KLHL23, KLHL24, KLHL25, KLHL27, KLHL7, KLK12, KLK4, KLK6, KLK7, KNTC1, KPNA7, KPTN, KRT27, KRT39, KRT5, KRT7, KRT80, KYNU, LAD1, LAG3, LAMA1, LARGE1, LAS1L, LCA5, LDHA, LDHD, LDLRAD4, LEF1, LGALS8, LHX4, LIFR, LIG1, LIG4, LIMA1, LIMCH1, LIN37, LIN54, LMBR1L, LMNB1, LMO7, LMTK1, LNPK, LNX1, LOX, LPAR1, LPCAT1, LPCAT4, LRAT, LRATD2, LRIF1, LRIG1, LRIG3, LRP5, LRP8, LRRC20, LRRC24, LRRC32, LRRC43, LRRC59, LRRC75A, LRRC8B, LRRC8C, LRRC9, LRRIQ1, LSG1, LSS, LTB4R2, LURAP1L, LY96, LYAR, LYPD1, LYPD3, LYSMD2, LZTS2, MACIR, MACO1, MACROD1, MACROH2A2, MAD2L1BP, MAFF, MAFG, MAGEF1, MAGEL2, MAK, MAL, MAL2, MAML3, MANEAL, MAP1A, MAP1LC3B, MAP2, MAP2K6, MAP3K6, MAP3K8, MAP4K2, MAP7D2, MAP9, MAPK10, MAPK3, MAPK6, MAPK8, MAPK8IP1, MAPKBP1, MAPRE3, MARCHF8, MARF1, MARVELD1, MAST1, MAST4, MASTL, MATK, MAZ, MBLAC2, MBNL2, MBNL3, MBOAT1, MC1R, MC5R, MCM2, MCM3, MCM4, MCM5, MCM6, MCM7, MCMBP, MCRIP2, MDGA1, MDK, ME1, MED13, MED15, MED18, MED23, MEIOB, MEIS2, MERTK, MEST, MET, METTL1, METTL23, METTL8, MEX3B, MFSD2A, MGAM2, MGAT3, MICAL1, MICU3, MID2, MIDN, MINDY2, MINDY4, MINPP1, MIS18A, MKNK2, MKRN1, MKRN2, MKRN3, MLKL, MLLT11, MLLT6, MLXIP, MMACHC, MMP12, MMP15, MMP23B, MMP25, MMP3, MMP9, MMS22L, MND1, MNT, MOB3B, MON1B, MPDZ, MPL, MPND, MPP4, MPP7, MPPE1, MRC1, MRI1, MRPL20, MRPL54, MRPL57, MRPS26, MRS2, MSH2, MSI1, MSI2, MSR1, MSRB3, MSX2, MT1A, MTARC2, MTBP, MTCL1, MTCL2, MTCP1, MTF1, MTHFD1, MTHFD2, MTMR10, MTMR7, MTUS1, MUC13, MVK, MX1, MXD1, MYB, MYBBP1A, MYBL2, MYBPH, MYCL, MYCN, MYEF2, MYH3, MYO7A, MYOM1, MYPN, N4BP1, NAALAD2, NAB1, NABP1, NADK2, NAGLU, NALF2, NAP1L2, NAPA, NAPB, NASP, NBEAL2, NBR1, NCAPG, NCAPG2, NCAPH, NCDN, NCS1, NDC80, NDRG1, NDRG4, NEB, NECAB3, NEDD9, NEFH, NEIL3, NEK10, NEK2, NEK3, NEK5, NEK6, NEURL1, NFIA, NFIC, NFKBIE, NFKBIZ, NGF, NGFR, NHERF2, NHLRC1, NHSL2, NIPAL2, NIPAL4, NIPSNAP2, NKX3-1, NLGN3, NLN, NMRK1, NOC4L, NOCT, NOG, NOP14, NOSTRIN, NOVA2, NOX4, NPC1, NPHP1, NPHS1, NPLOC4, NPM3, NPPC, NPR2, NPR3, NPTX1, NPTX2, NPTXR, NPY1R, NQO1, NR1D1, NR1H2, NR2F6, NR3C1, NR4A3, NRDE2, NRG1, NRIP3, NRM, NRN1L, NRP2, NSD2, NSFL1C, NSMCE4A, NSUN4, NSUN7, NT5C2, NT5C3A, NTHL1, NTMT1, NTSR2, NUCKS1, NUCLEOLIN, NUF2, NUMB, NUP153, NWD2, NYX, OAF, ODAD4, ODC1, ODF2, OGA, OGFOD1, OIP5, OLFM1, OLFM2, OLFML2A, OLFML3, ORAI2, ORAI3, OSBPL6, OSER1, OSGIN1, OSGIN2, OSR1, OTUB2, OTUD1, OVOL2, OXSM, P2RX6, P2RY2, P2RY4, P4HTM, PACC1, PACRGL, PACS2, PAFAH2, PAK6, PALB2, PALM2AKAP2, PALM3, PALMD, PANK1, PANX2, PAPOLG, PAQR9, PARD6B, PARP12, PAX4, PAX5, PAX6, PBK, PCDH10, PCDH18, PCDH19, PCDH7, PCDH8, PCDH9, PCGF5, PCLAF, PCLO, PCSK1N, PCYT1A, PCYT1B, PDCD5, PDE10A, PDE1B, PDE3B, PDE4B, PDGFC, PDGFRB, PDHX, PDK1, PDK4, PDYN, PELI3, PELO, PER2, PEX11G, PEX16, PFKFB4, PFKL, PGA5, PGAP2, PGBD2, PGD, PGM5, PHACTR3, PHAF1, PHETA1, PHF19, PHLDA1, PHLDA2, PHLPP1, PHTF1, PHYKPL, PIDD1, PIF1, PIGW, PIK3C2B, PIK3CD, PIK3R4, PIK3R6, PINK1, PIP4K2B, PIP4P2, PIPOX, PIR, PKD2, PKIA, PKIB, PKIG, PKN1, PKNOX2, PKP2, PLA2G10, PLA2G4A, PLA2G4B, PLA2G4D, PLA2G4E, PLAA, PLAG1, PLAUR, PLD1, PLEKHA7, PLEKHB2, PLEKHF1, PLEKHG3, PLEKHM1, PLEKHM3, PLIN2, PLIN3, PLIN4, PLK1, PLK4, PLOD1, PLPP1, PLPP2, PLPPR3, PLRG1, PLS1, PLXDC2, PLXND1, PNPLA8, PNRC1, POC1B, POC5, POF1B, POGK, POLA1, POLD1, POLD2, POLE, POLQ, POLR2E, POLR3A, POR, POU2F2, POU3F1, POU4F3, POU6F1, PP2D1, PPA2, PPARGC1B, PPAT, PPFIBP2, PPL, PPM1J, PPP1R13L, PPP1R14B, PPP1R15A, PPP1R27, PPP1R35, PPP1R3E, PPP1R3G, PPP1R9A, PPP2R2C, PRDM1, PRDM2, PRDM5, PRDM8, PRDX1, PRELID2, PREX1, PRKDC, PRMT2IP, PRMT3, PRMT6, PROKR1, PROM2, PRPH, PRR11, PRR14L, PRR19, PRR36, PRRG4, PRRT1B, PRSS22, PRUNE1, PSD3, PSMA3, PSMA5, PSMA6, PSMB3, PSMC2, PSMC3IP, PSMC4, PSMC6, PSMD1, PSMD11, PSMD12, PSMD13, PSMD3, PSMD6, PSMD7, PSMD8, PSME4, PSPH, PSRC1, PTGER2, PTGIR, PTGR1, PTH2R, PTHLH, PTK6, PTPMT1, PTPN1, PTPN3, PTPN6, PTPRB, PTPRH, PTPRZ1, PUM3, PUSL1, PXYLP1, PYCR3, QPCTL, RAB20, RAB26, RAB27A, RAB27B, RAB2B, RAB30, RAB34, RAB36, RAB39B, RAB3B, RAB3GAP1, RAB3IL1, RAB7B, RABGEF1, RAC3, RAD17, RAD51, RAD51AP1, RAD54B, RAD54L, RAD54L2, RAE1, RALGPS1, RANBP1, RANBP10, RANBP2, RANGRF, RARG, RASA1, RASA3, RASD1, RASGEF1B, RASL10B, RASL11A, RASL11B, RASL12, RASSF2, RASSF8, RASSF9, RAVER2, RB1CC1, RBFA, RBFOX3, RBL2, RBM23, RBM48, RBMS2, RCAN1, RCAN2, RCBTB1, RDH10, RDH13, RDH16, REC8, REEP1, REL, RELB, RELT, REPIN1, RESF1, RETREG3, RFLNB, RGCC, RGL2, RGMB, RGS12, RGS2, RGS4, RGS7, RHBDD1, RHBDL3, RHEBL1, RHNO1, RHOF, RHOQ, RHPN1, RIMKLA, RIMKLB, RIMS1, RIMS4, RINT1, RIOX2, RIPK2, RIPK3, RIPK4, RIPOR2, RIT1, RLBP1, RMI2, RMND5A, RNASEH2B, RND1, RNF103, RNF114, RNF122, RNF135, RNF144A, RNF157, RNF187, RNF19B, RNF208, RNF227, RNF25, RNF44, RNF6, ROR1, RORA, RPAP3, RPRD2, RPS6KA4, RRAD, RRM1, RRN3, RRP1B, RRP8, RRS1, RSRC2, RTF2, RTN1, RTN4, RTN4RL1, RWDD2A, RXFP4, RXRA, RYR2, S1PR2, S1PR3, SACK1A, SACK1G, SALL2, SAMD10, SAMD4B, SAMD8, SAP130, SAP30BP, SAPCD2, SARAF, SAT1, SATB1, SBK1, SCAP, SCARF2, SCCPDH, SCD, SCEL, SCN3A, SCNN1G, SCRN1, SDC3, SDCBP, SDK1, SDS, SEC22B, SEC23A, SEC23B, SEC24A, SEC24D, SEL1L3, SELENOH, SELENOS, SEMA3A, SEMA3D, SEMA6A, SEMA6C, SEPTIN10, SERHL2, SERINC1, SERINC3, SERINC5, SERPINB10, SERPINB2, SERPINB6, SERPINB9, SERPINC1, SERPINI1, SERTAD4, SESN1, SESN2, SESN3, SETD4, SEZ6L, SEZ6L2, SF3B6, SFR1, SFXN1, SFXN2, SFXN3, SFXN5, SGIP1, SGK1, SGMS1, SGO1, SGPP2, SGSM1, SH2D3A, SH2D3C, SH3BP5, SH3BP5L, SH3TC1, SHC1, SHCBP1, SHF, SHMT1, SHOC1, SHROOM1, SIGIRR, SIGMAR1, SINHCAF, SIPA1L2, SIRT3, SIVA1, SIX5, SKA1, SKA2, SLAIN2, SLC10A4, SLC10A7, SLC12A1, SLC12A2, SLC12A6, SLC15A2, SLC16A14, SLC16A7, SLC16A9, SLC17A7, SLC17A8, SLC1A1, SLC1A5, SLC22A15, SLC25A1, SLC25A16, SLC25A17, SLC25A2, SLC25A22, SLC25A23, SLC25A24, SLC25A38, SLC25A4, SLC26A1, SLC26A5, SLC29A1, SLC2A2, SLC31A1, SLC35C1, SLC35E4, SLC35F1, SLC35F2, SLC36A1, SLC36A3, SLC38A3, SLC39A10, SLC3A2, SLC40A1, SLC41A1, SLC41A2, SLC43A2, SLC43A3, SLC44A5, SLC45A4, SLC46A1, SLC46A3, SLC4A4, SLC5A1, SLC5A2, SLC5A4, SLC66A1, SLC66A2, SLC68A1, SLC6A15, SLC6A4, SLC6A6, SLC6A7, SLC7A11, SLC7A3, SLC7A4, SLC7A7, SLC8B1, SLC9A1, SLC9A2, SLC9A4, SLCO1A2, SLCO4A1, SLIT2, SLN, SLU7, SMAD9, SMIM1, SMIM26, SMIM5, SMO, SMOX, SMPDL3A, SMYD4, SNAI1, SNAI2, SNAP23, SNAP29, SNAP47, SNAPC2, SNIP1, SNX11, SNX16, SNX29, SNX32, SOCS1, SOD1, SORBS1, SORBS2, SORBS3, SORL1, SOSTDC1, SOX6, SOX8, SPACA9, SPAG16, SPART, SPATA17, SPATA2, SPATS2, SPC24, SPC25, SPDL1, SPDYC, SPG11, SPNS2, SPOCK2, SPP1, SPR, SPRTN, SPRY1, SPRYD4, SPRYD7, SPSB1, SPSB3, SPTB, SPTBN2, SPTSSB, SPX, SQOR, SQSTM1, SREBF1, SRFBP1, SRGAP3, SRL, SRP14, SRP54, SRSF12, SRXN1, SSBP2, SSBP4, ST18, ST3GAL4, ST6GAL1, ST8SIA5, STAB1, STAG3, STAMBPL1, STARD3, STARD6, STARD7, STC1, STEAP1, STIP1, STK38L, STMN1, STMN4, STOML1, STOX2, STPG1, STX10, STX11, STX18, STXBP5L, STXBP6, STYK1, SUCO, SUGT1, SULF1, SUPT4H1, SUPT6H, SURF1, SURF2, SV2C, SWT1, SYDE1, SYDE2, SYK, SYNCRIP, SYNGR3, SYNJ2, SYNPR, SYPL2, SYT11, SYT16, SYT2, SYTL1, SYTL2, SYTL5, TAC1, TACSTD2, TAF2, TAF7, TAF7L, TAGAP, TAL2, TAMALIN, TAMM41, TARBP1, TBC1D16, TBC1D23, TBX20, TBX3, TCEA3, TCEAL1, TCF19, TCF24, TCFL5, TCN2, TCOF1, TEAD1, TEAD2, TEDC1, TEK, TEKT1, TENT5A, TENT5C, TERF1, TESK2, TEX11, TEX14, TFAP2C, TFDP1, TFEB, TFG, TG, TGDS, TGFB2, TGFBI, TGFBR2, TGIF2, TGM1, TGM2, THAP3, THBS1, THEMIS2, THNSL1, THOP1, THRA, THYN1, TICAM1, TICRR, TIE1, TIFA, TIMCC, TIMELESS, TIMP4, TIPARP, TIPE1, TJP3, TLCD2, TLE1, TLE3, TLE4, TLL2, TLN2, TLR3, TMC6, TMC7, TMCO4, TMEM102, TMEM106A, TMEM107, TMEM109, TMEM120B, TMEM140, TMEM144, TMEM150A, TMEM151A, TMEM176A, TMEM177, TMEM192, TMEM236, TMEM35A, TMEM35B, TMEM40, TMEM41B, TMEM44, TMEM79, TMEM86A, TMEM92, TMEM97, TMPO, TMPRSS11F, TMPRSS13, TMTC1, TNFRSF21, TNFRSF9, TNFSF12, TNKS, TNS3, TNS4, TOM1L2, TOMM70, TOP2A, TP53, TP53I3, TP53INP2, TP73, TPBG, TPH2, TPM1, TPPP, TPPP3, TPX2, TRAFD1, TRANK1, TRAPPC13, TRAPPC9, TRH, TRIB1, TRIB3, TRIM10, TRIM13, TRIM14, TRIM23, TRIM36, TRIM47, TRIM65, TRIM66, TRIM7, TRMT44, TRMT9B, TROAP, TRPM2, TRPM4, TRPV3, TRPV4, TSC22D2, TSEN54, TSHZ1, TSNAXIP1, TSPAN12, TSPAN15, TSPYL2, TTBK2, TTC1, TTC21A, TTC39B, TTI2, TTK, TTL, TTLL7, TTLL9, TUBA4A, TUBA8, TUBGCP5, TUFT1, TULP2, TUSC1, TUT7, TXLNB, TXNIP, TXNL1, TXNL4B, TXNRD1, TXNRD2, TYMS, UAP1, UBAP1, UBB, UBC, UBE2A, UBE2C, UBE2O, UBE2T, UBE3D, UBE4B, UBIAD1, UBN2, UBOX5, UBQLN1, UBR1, UBR2, UBR3, UBR4, UBTD1, UBXN2B, UBXN4, UCHL1, UCP2, UGDH, UHRF1, UIMC1, ULBP1, ULK1, UNC45A, UNC45B, UNC5CL, UNC93A, UNG, URB1, UROS, USP13, USP14, USP19, USP2, USP25, USP38, USP42, UTP11, VAMP5, VASH1, VASH2, VASN, VAV3, VCP, VCPIP1, VDR, VGF, VGLL1, VIL1, VIPR1, VMAC, VMP1, VPS13C, VPS37A, VPS39, VSNL1, VTN, VWA5A, WAPL, WBP1L, WDHD1, WDR31, WDR35, WDR45, WDR47, WDR6, WDR72, WDR76, WDR77, WDR87, WDR90, WFS1, WHAMM, WHR1, WIF1, WIPI2, WNT10A, WNT11, WNT7A, WRN, WTIP, WWP1, WWTR1, XG, XIRP1, XRCC1, XRCC2, XRN1, XTBD1, XYLT2, YDJC, YIPF4, YJU2, YOD1, YPEL4, YPEL5, ZBED5, ZBTB12, ZBTB14, ZBTB20, ZBTB39, ZBTB40, ZBTB43, ZBTB46, ZBTB5, ZBTB8A, ZC2HC1C, ZC3H12A, ZC3HAV1L, ZCCHC24, ZCCHC4, ZDHHC13, ZDHHC23, ZDHHC8, ZEB1, ZEB2, ZFAND2A, ZFAND5, ZFHX4, ZFP36, ZFP36L1, ZFP57, ZFYVE1, ZFYVE19, ZKSCAN1, ZMIZ2, ZMYM6, ZMYND10, ZMYND19, ZNF133, ZNF185, ZNF227, ZNF274, ZNF280B, ZNF300, ZNF32, ZNF35, ZNF362, ZNF385B, ZNF395, ZNF408, ZNF410, ZNF436, ZNF445, ZNF454, ZNF467, ZNF470, ZNF473, ZNF483, ZNF488, ZNF503, ZNF513, ZNF543, ZNF565, ZNF570, ZNF641, ZNF646, ZNF653, ZNF668, ZNF697, ZNF703, ZNF789, ZNF792, ZNF81, ZSCAN12, ZSCAN31, ZSWIM1, ZSWIM4, ZSWIM6, ZYG11B

Column: Table_6.XLS-表达差异详情表-Unnamed_20
Genes (964): A3GALT2, A4GALT, ABCA1, ABCA2, ABCB10, ABCB6, ABCC2, ABHD10, ABHD11, ABHD2, ABHD4, ABL2, ABLIM1, ABR, ABTB2, ABTB3, ACAA2, ACAD9, ACKR5, ACOT6, ACOT7, ADAMTS1, ADAMTS17, ADAMTS3, ADAMTS9, ADAMTSL4, ADCY6, ADM, ADPRH, ADRA1D, ADRB2, AFF1, AFMID, AK3, AKAP1, AKAP13, AKAP6, AKAP7, AKR1C3, ALG1, ALG10, ALOX15B, ALS2, AMER1, AMN, ANKRD1, ANKRD13A, ANLN, AP1G1, AP1S3, AP5B1, APOA4, APOBEC1, ARC, ARF4, ARHGAP39, ARHGEF10, ARHGEF37, ARHGEF39, ARL4A, ARL5B, ARMC5, ASAH2, ASB11, ASB14, ASB5, ASB6, ATP2A1, ATP2A2, AURKB, AXIN2, B3GALT1, B3GALT5, B3GNT3, B3GNT4, B3GNT7, B4GALNT4, B4GALT2, B4GALT6, BACE1, BAG3, BAMBI, BARD1, BATF, BBS1, BBS2, BBS7, BCKDK, BCL6B, BICD1, BIK, BIRC5, BLVRB, BMP3, BNIP1, BNIP2, BORA, BRAP, BRD2, BRD8, BRF2, C19orf12, C3, C4BPB, CA2, CAD, CALCRL, CALD1, CAMK2B, CAMK4, CAMKK2, CAPN1, CAPN5, CAPN8, CARF, CARNMT1, CASP1, CASP2, CASP8, CAV1, CAV2, CBFA2T2, CBL, CBLL1, CBR3, CBR4, CBX2, CC2D2A, CCL27, CCL4, CCNB1, CCND1, CCND2, CCNE1, CCNG2, CCNK, CCNT1, CCT2, CD14, CD68, CD83, CD96, CDC20, CDC25B, CDC45, CDC6, CDC7, CDCA2, CDCA5, CDCA8, CDH11, CDH6, CDK4, CEBPA, CEBPD, CELSR1, CELSR2, CENPA, CENPE, CENPF, CENPT, CEP104, CEP55, CEP72, CEP76, CEP83, CEP85, CEP97, CERKL, CGAS, CGN, CHAF1A, CHAF1B, CHGB, CHMP2B, CHPF2, CHRM4, CHRNA3, CHRNA4, CHRNA6, CHST11, CHST14, CHST4, CHST7, CHST8, CIT, CITED2, CKAP2, CLEC11A, CLIC2, CLSTN3, CLU, CNST, COBL, COMT, COQ5, CORO7, COX19, COX20, CPA4, CPM, CPO, CPT1A, CPXM1, CREM, CROCC, CRPPA, CRYAB, CRYM, CSPG4, CTH, CTNNBL1, CTNS, CTSL, CTSO, CUL7, CXXC5, CYB561A3, CYP24A1, CYP4F22, CYP7A1, DAPK1, DCDC2, DCP1A, DCTPP1, DCUN1D3, DDA1, DEK, DEPTOR, DHDH, DHRS13, DHRS3, DHRS9, DIRAS2, DIS3L, DLX2, DLX3, DNAI2, DNAI7, DNAJA1, DNAJA2, DNAJA4, DNAJB1, DNAJB2, DNAJB4, DNAJB6, DNAJB9, DNAJC2, DNAJC25, DNMBP, DNPH1, DOCK4, DOLPP1, DPP10, DPP3, DQX1, DRAM1, DRC1, DRD1, DST, DUSP1, DUSP10, DYNC2I1, DYSF, DZIP3, E2F1, E2F2, E2F6, ECH1, ECPAS, EDAR, EDN1, EEF2KMT, EFHC1, EGR2, EGR3, EHD2, EHHADH, EI24, EIF2AK4, ELFN1, ELL, ELOVL6, ENDOG, ENTPD7, EOGT, EPG5, EPHX1, EPS8, ERAP2, EREG, ERN1, ERO1B, ETV3, EVPL, EXO1, EXO5, EYA1, F2, FAAH, FAAP24, FABP7, FADS1, FADS2, FADS3, FAM20B, FAM20C, FANCA, FANCC, FANCD2, FASN, FASTKD2, FBXL14, FBXL19, FBXL6, FBXO24, FBXO30, FBXO33, FBXO41, FBXO8, FGD3, FGF1, FHL2, FIGNL1, FJX1, FLNA, FNIP1, FOSB, FOSL1, FOXJ1, FPGS, FRAT2, FRS2, FST, FTH1, FTL, FUT8, FXN, GADD45A, GAL, GATM, GBF1, GCLC, GCLM, GCNT3, GCNT4, GDF15, GDPD2, GFI1, GGPS1, GIPR, GLDN, GNA15, GNAZ, GNE, GNG10, GNG2, GNG4, GPATCH1, GPATCH2, GPCPD1, GPR137, GPR157, GPR158, GPR19, GPR3, GPR37, GPR45, GPR50, GPR75, GPR84, GPRC5A, GRHPR, GRIA2, GRIA4, GRIN2A, GRIN3A, GRIP1, GSC2, GSDMA, GTF3A, H2BC21, H6PD, HAP1, HAUS1, HAUS4, HAUS8, HAX1, HBP1, HDAC9, HDDC3, HDGF, HECTD2, HECTD3, HELB, HES5, HLCS, HMGA2, HMGB1, HMGB2, HMGN4, HMOX1, HNMT, HNRNPR, HPS3, HPS6, HR, HRH1, HRH4, HS3ST1, HS6ST1, HSD17B10, HSF2, HSPA13, HSPB6, HSPB8, HSPBAP1, HTATIP2, HTATSF1, HTR4, HTR7, HTRA3, HYKK, ID1, ID3, IFNAR2, IFNE, IFT140, IFT20, IFT81, IGFBP5, IGHMBP2, IGSF9, IGSF9B, IL11, IL11RA, IL1A, IL1RAP, IL22RA1, IL4I1, IL5, IL6, ING4, INHBA, INSRR, IPPK, IRAK2, IRAK3, IRF4, ISG15, ISG20, ISL1, ISL2, ITGB5, ITPR2, JADE2, JAK2, JDP2, JMJD6, JMJD7, JUN, KBTBD11, KCNAB2, KCTD6, KCTD9, KIF12, KIF14, KIF15, KIF23, KIF3C, KIFC1, KLC1, KLF4, KLHL21, KLHL23, KLHL7, KLK12, KPTN, KRT1, KRT2, L2HGDH, LARGE1, LEF1, LGALS8, LHB, LIG1, LIN37, LIPT1, LMNB1, LNPK, LOX, LRAT, LRATD2, LRIF1, LRRC8A, LSG1, LTB4R2, MADCAM1, MAGEL2, MAK, MAP2, MAP9, MAPK8, MAPKBP1, MATK, MBNL1, MC1R, MC5R, MCM2, MCM3, MCM6, MDK, MED13, MED15, MED18, MED23, MED26, MEIOB, MEIS2, METTL23, MFSD2A, MGAM, MGAT3, MICAL1, MICU1, MINPP1, MKI67, MLKL, MLX, MMACHC, MMP1, MMP12, MMP15, MMP25, MMP9, MPP4, MRPL54, MRPS26, MSH2, MTCP1, MTHFD1, MTHFD2, MUC13, MUTYH, MX1, MYO15A, MYPN, NAGLU, NAIF1, NASP, NAT8, NBR1, NCS1, NDRG1, NEB, NEIL3, NEK10, NEK2, NEK3, NEK6, NFIA, NFIC, NFKBIE, NFKBIZ, NGF, NHLRC1, NKX3-1, NLN, NMB, NOCT, NOG, NOP2, NOSTRIN, NPC1, NPHP1, NPM3, NPPC, NPR3, NPY1R, NQO1, NR1D1, NRG1, NRP2, NSUN4, NTSR2, NUMBL, NUP153, NYX, ODF2, OIP5, OPRD1, ORAI2, ORAI3, OTUB2, OTUD1, P2RX1, P2RY2, P2RY4, P4HTM, PACS2, PAK6, PALM2AKAP2, PAOX, PAX4, PAX5, PAX6, PBK, PCGF5, PCLO, PCSK1N, PCYT1A, PDE3B, PDE4A, PDHX, PDK1, PER2, PEX16, PFKFB4, PGAP2, PGM5, PHACTR3, PHLPP1, PHYKPL, PIF1, PIGW, PINK1, PIPOX, PIR, PITX2, PKD2, PKIA, PKN1, PKP2, PLAG1, PLEKHM1, PLIN3, PLIN4, PLK1, PLOD1, PLS1, PM20D1, PNPLA8, PNRC1, POC5, POF1B, POLA1, POLD1, POLD2, POLE, POLQ, POR, PPL, PPP1R14B, PPP1R27, PPP1R35, PPP1R3A, PPP1R9B, PPP6C, PRDM5, PRDM8, PRDX1, PREX1, PRKDC, PRMT6, PROKR1, PROM2, PRORP, PRPH, PRRT2, PSD, PSMA1, PSMA3, PSMA5, PSMB3, PSMC3IP, PSME4, PSRC1, PTGER2, PTGIR, PTH2R, PTPN11, PTTG1, PUDP, PUM3, PXYLP1, QPCT, RAB14, RAB18, RAB20, RAB26, RAB27A, RAB27B, RAB2B, RAB30, RAB34, RAB36, RAB39B, RAB3B, RAB3GAP1, RAB7B, RABGEF1, RAC3, RAD51, RAD51AP1, RAD54B, RAD54L2, RANBP1, RASA3, RASD1, RASL10B, RASL11A, RASL11B, RB1CC1, RBL2, RBM27, RDH10, RDH13, RDH16, RECQL4, REL, RELB, RGL2, RGMB, RGS2, RHBDD1, RHEBL1, RIN1, RIPK2, RIPK3, RIPK4, RIT1, RLBP1, RMI2, RNASEH2B, RND1, RNF114, RNF122, RNF135, RNF144A, RNF187, RNF19B, RNF43, RNF6, RPAP3, RRM1, RRP1, RRP8, RRS1, RTN1, RTN3, RTN4, RYR2, SAMD8, SAP130, SATB1, SBK1, SDC3, SDCBP, SEC24B, SEPTIN10, SERPINI1, SESN2, SF3B6, SFI1, SFXN2, SFXN5, SGIP1, SGK1, SGO1, SGPP2, SH2D4A, SHC1, SIGIRR, SIGMAR1, SIVA1, SIX5, SLC10A4, SLC16A14, SLC16A7, SLC16A9, SLC1A5, SLC22A15, SLC25A38, SLC35A2, SLC35E4, SLC43A2, SLC43A3, SLC46A1, SLC46A3, SLC7A11, SLC7A4, SLC7A7, SLIT2, SLN, SLU7, SMG1, SMO, SNAI1, SNAP23, SNAP29, SNAP47, SNAPC2, SNIP1, SNX16, SNX29, SNX31, SOD1, SPART, SPATA2, SPG11, SPG21, SPOCK1, SPR, SPRY1, SPTB, SQSTM1, SRD5A1, SRP14, SRXN1, ST3GAL4, ST8SIA5, STAB1, STAG3, STAMBPL1, STARD3, STEAP1, STIP1, STMN1, STT3A, STX11, STX18, STX6, STXBP6, STYK1, SV2A, SVIP, SYK, SYNE1, SYNM, SYT11, SYT2, TAC1, TACSTD2, TAF1, TAF11, TAF2, TAF7, TBC1D14, TBC1D23, TBX20, TBX3, TCF7L1, TCN2, TCOF1, TEKT1, TESK2, TFAP2C, TFCP2, TFDP1, TFEB, TFG, TG, TGFB2, TGFBR2, TGIF2, TGM1, TGM2, TGM3, THBS1, THOP1, TICAM1, TIE1, TIFA, TIMELESS, TIMM10B, TIMP4, TLL2, TMEM107, TMEM150A, TMPRSS11F, TNKS, TNNI3K, TNS1, TOB1, TOP2A, TP53I3, TP53INP2, TP73, TPM1, TPX2, TRAPPC13, TRH, TRIB3, TRIM10, TRIM13, TRIM14, TRIM36, TRIM47, TRIM65, TRIM66, TRIM7, TRIOBP, TRPM2, TRPM4, TRPV3, TRPV4, TSEN54, TSPAN12, TSPAN15, TTBK2, TTI2, TTL, TTLL7, TTLL9, TTN, TUBB, TXNIP, UAP1, UBB, UBC, UBE2O, UBE3D, UBIAD1, UBR1, UBR2, UBR3, UCHL1, ULK1, UNC45B, UNKL, URB1, USH2A, USP19, USP2, USP25, UTP11, VAMP1, VAMP5, VAV1, VIL1, VIPR1, VMP1, VSNL1, VTN, WFS1, WHAMM, WHR1, WIF1, WNT11, XRCC1, XRCC2, YIPF4, YPEL5, ZBTB12, ZBTB39, ZBTB4, ZBTB40, ZBTB43, ZBTB5, ZBTB8A, ZEB1, ZFHX4, ZFYVE1, ZNF274

Column: Table_5.XLS-功能注释信息表-Unnamed_1
Caption: the deoxyshikonin treatment group as indicated by the Venn diagram shown in Figure 1C (**Supplementary Table 5**)  Annotation of deoxyshikonin-unique genes  Click here for additional data file
Genes (183): ABCA1, ABHD1, ACER2, AKAP6, AKR1C2, ANGPTL4, APOA4, ARC, ARID5A, ARID5B, ARL4D, ARMH4, ATP10D, BNIPL, C1orf56, C3, C5orf22, CABYR, CBR3, CCL27, CCL4, CCT2, CD14, CD247, CD27, CD68, CDKN1C, CEP85L, CEP97, CHGB, CIART, COQ8A, CPEB3, CPNE8, CRISPLD2, CRYAB, CRYBG3, CSF3, DACH1, DEPDC7, DHTKD1, DLL1, DLL4, DLX3, DNAJA4, DND1, DOC2A, EBF3, ECH1, EMILIN2, ENDOU, ENG, EPHB3, EPN3, EXTL2, FAM171B, FAM222A, FASTKD5, FBXO32, FBXO48, FGF19, FIZ1, FMO4, FOSB, GADD45G, GCNT4, GKAP1, GPATCH2L, GPX2, GPX3, HEY1, HSPA12A, IFIT1, IL11, IRAK2, IVL, JAML, JCAD, KCNJ2, KIAA0319, KLK7, KRT5, LIF, LRRC8B, LRRK2, LXN, MAP1A, MAP2, MAP3K8, MAST4, MBLAC2, MDK, MEX3B, MTCL2, NAALAD2, NAP1L2, NAP1L5, NECAB3, NEFH, NEK6, NEURL1, NKX3-1, NPPB, NRIP3, OTUB2, PAQR9, PELI3, PIK3CD, PIPOX, PIR, PLA2G10, PLA2G4B, PLAC8L1, PLEKHM3, PLPPR2, POU2F2, PPM1J, PPP2R2C, PRDM1, PTK6, RAB20, RASD1, RASL11A, RBFOX1, REC8, REL, RELB, RGS16, RHOQ, RITA1, RND1, RORA, RRAD, SEL1L3, SERPINI1, SESN1, SGIP1, SH3BP5, SHF, SHROOM1, SLC16A14, SLC2A6, SLC38A3, SLC41A2, SLC43A2, SLC46A3, SLC4A9, SLC7A3, SLCO1A2, SORBS1, SPON1, STAMBPL1, TAMALIN, TENT5C, TESK2, TFPI2, TGFBR3, THEM6, TLE3, TMEM140, TMEM86A, TNFAIP2, TPD52L1, TRANK1, TTLL7, TUBB1, TULP2, UCP2, USP27X, VDR, WDR24, WDR81, WNT9A, WWTR1, XIRP1, ZBTB5, ZHX2, ZKSCAN8, ZNF175, ZNF274, ZNF283, ZNF503, ZNF543
